Paper: PMC10025424
Source: Rummagene, which extracts columns of genes from supplementary tables. Genes are given as human symbols even where the study used another organism, and not in the table's order.

Column: mmc8.xlsx-Sheet1-Unnamed_2
Caption: in at least one of the defined cell types in our DA neuron scRNA-seq (**Table S7**)  Table S7. FOUNDIN-PD expression quantitative trait loci results using most recent PD GWAS index variants, related to Figure 6
Genes (72): BAG3, BIN3, BRIP1, BST1, C5orf24, CAB39L, CAMK2D, CD19, CHRNB1, CLCN3, CRHR1, CRLS1, CTSB, DLG2, DNAH17, DYRK1A, ELOVL7, FAM171A2, FAM47E, FAM47E-STBD1, FBRSL1, FCGR2A, FGF20, FYN, GAK, GALC, GBF1, GCH1, GPNMB, HIP1R, IGSF9B, INPP5F, IP6K2, ITGA8, ITPKB, KCNIP3, KCNS3, KPNA1, LCORL, LRRK2, MAP4K4, MCCC1, MED12L, MEX3C, MIPOL1, NOD2, NUCKS1, PAM, RAB29, RETREG3, RIMS1, RIT2, RNF141, RPS12, SATB1, SCAF11, SCARB2, SETD1A, SH3GL2, SIPA1L2, SNCA, SPPL2B, SPTSSB, STK39, SYT17, TMEM163, TMEM175, TRIM40, UBAP2, UBTF, VPS13C, WNT3

Column: mmc8.xlsx-Sheet1-Unnamed_7
Genes (495): AADAT, ACAD8, ACBD3, ACBD4, ACLY, ACTR1A, ADAMTSL1, ADM, AFMID, AKTIP, ALDOA, ANK2, ANKRD36C, ANKRD42, AQP3, ARHGAP27, ARID2, ARIH2, ARL17A, ARL17B, ARL4D, ARL6IP1, ARL6IP4, ARMC5, ARMH3, ASH1L, ASL, ASPHD1, ATP1B2, ATP6V0A1, ATRIP, ATXN7L3, AZI2, B3GAT2, B3GNT4, BAG3, BCL7A, BCL7C, BIN3, BMP1, BMP2, BORCS6, BORCS7, BRCA1, BRD7, BTRC, C17orf100, C19orf25, C8orf58, CACUL1, CAMK2D, CAMLG, CBR4, CCAR2, CCDC126, CCDC43, CCDC51, CCNG2, CCNI, CD2BP2, CDC25A, CDK18, CDKL2, CDKL3, CELF5, CELSR3, CERS6, CFAP119, CFAP251, CFAP53, CHD9, CHGB, CHRNB1, CKS1B, CLCN3, CLEC19A, CLK2, CLN3, CMC1, CNIH1, CNNM2, CNOT7, CNTLN, CNTN1, CNTROB, COQ7, COQ8A, CPEB2, CRCP, CSNK1G2, CTR9, CTSB, CUEDC2, DAZAP1, DBF4B, DCAF16, DCAKD, DCTN3, DDX46, DDX55, DENND10, DGKQ, DHX30, DHX58, DHX8, DLG2, DOT1L, DSTYK, DTX3L, EBPL, EFNA1, EFNA3, EFTUD2, EIF2A, EIF2D, EIF3A, EIF4G2, ELK4, EP400, EPHX1, ERCC8, ERG, ETV4, EZH1, F11R, FAHD2A, FAM107B, FAM13A, FAM171A1, FAM184B, FAM219A, FAM221A, FAM47E, FBRS, FBRSL1, FBXL19, FBXO34, FBXW4, FDPS, FGFRL1, FLOT1, FMNL1, FNDC3A, FUS, FXR2, FZD2, G3BP2, GAK, GALT, GBF1, GDE1, GFAP, GIN1, GJC1, GMFB, GOLGA3, GON4L, GPCPD1, GPNMB, GPRIN3, GPS2, GRN, GUSB, H4C11, HAX1, HDAC5, HERC3, HEXIM1, HEXIM2, HIP1R, HIRIP3, HLA-A, HLA-E, HLCS, HNRNPA1L3, HPD, HPF1, HPS6, HSD17B1, HSD3B7, HSPA14, HSPBAP1, IDUA, IER3, IL11RA, INPP5F, IP6K2, IQCB1, ITPRIPL2, KANSL1, KAT2A, KAT8, KCNIP3, KCNN3, KCNS3, KCTD13, KLHDC8A, KLHDC8B, KLHL11, KLHL7, KMT5A, KPNA3, KPNA4, KPNB1, KRABD5, KRT17, LAMB2, LAMTOR2, LDB1, LEFTY2, LGALS3, LMNA, LMNB2, LPAR6, LRRC37A2, LSM7, MACIR, MAEA, MAP10, MAPK1IP1L, MAPK3, MAPKAPK2, MAPT, MAZ, MBD1, MBNL1, MCCC1, MCF2L2, MDC1, ME2, MED13, MED28, MED31, MEIG1, MGAT5, MINDY3, MIX23, MKNK2, MLX, MOXD1, MPDU1, MPHOSPH9, MPP3, MRPS18B, MTUS1, MTX1, MYL11, MYL5, MYORG, NAAA, NAGLU, NANOS1, NBR1, NCAPD3, NCKIPSD, NDEL1, NDUFAF2, NDUFS2, NDUFS7, NECTIN4, NEIL2, NEK1, NEURL4, NFATC2IP, NFIC, NFX1, NKAPL, NMD3, NME6, NOL6, NOLC1, NPEPPS, NSF, NT5C2, NUAK2, NUCKS1, NUP42, NUP54, NUPR1, ODAPH, OGA, OGFRL1, OLFML2B, ORAI3, PALLD, PARL, PARP14, PARP9, PCBD2, PCF11, PCNX2, PCSK4, PDE6B, PDIA5, PDZRN4, PEBP4, PFAS, PGS1, PHF11, PHF23, PHKG2, PIGG, PITPNM3, PLCD3, PLEKHH3, PLEKHM1, PMVK, POLL, PPIP5K2, PPP1R10, PPP2CA, PPP3CC, PPP4C, PPRC1, PRCP, PRR3, PSEN2, PSMC3IP, PTER, PUS1, PYCARD, QDPR, R3HCC1, R3HDM1, RAB29, RABEP2, RABGEF1, RAMP2, RANGRF, RBMS3, RCBTB1, REEP4, RETREG3, REXO1, RGS10, RILPL1, RILPL2, RIMS1, RIPPLY3, RIT2, RNASEK, RNF141, RNF149, RNF212, RPF2, RPL26, RPP21, RPP25L, RPP38, RPS15, RPS15A, RSRC2, RUNDC1, RUNDC3A, RUSF1, SATB1, SBF2, SCARB2, SDAD1, SDE2, SDHC, SEC22A, SEMA4A, SENP3, SEPTIN11, SEPTIN9, SERP1, SETDB2, SEZ6L2, SFSWAP, SFXN4, SGF29, SGTA, SH3RF1, SHROOM3, SIM2, SLBP, SLC15A2, SLC25A20, SLC25A37, SLC25A39, SLC39A3, SLC41A1, SLC49A4, SLC68A1, SLC7A2, SMARCC1, SMG1, SMIM15, SNCA, SNRNP35, SOCS3, SPATA7, SPON2, SPPL2B, SPRYD7, SRP9, STAT3, STAT5B, STK39, STX1B, STX4, SUFU, SULT1A1, SUV39H2, SYT17, SYT4, TAOK2, TAPT1, TBC1D10B, TBC1D5, TBKBP1, TCF7, TCTA, TCTN2, THAP6, TIAL1, TIGD2, TLCD3B, TLE2, TLE5, TLE6, TLN2, TMC5, TMCC2, TMED2, TMEM106A, TMEM127, TMEM129, TMEM175, TMEM219, TMEM230, TMEM248, TMEM256, TMUB2, TNFRSF10B, TNRC6C, TOMM7, TPST1, TRAPPC1, TRIM26, TSTD1, TTC3, TUBE1, TUFM, TXNDC17, UBAP1, UBAP2, UBE2B, UBQLN4, UFC1, UQCR11, UQCRC1, USO1, USP19, USP21, USP36, UVSSA, VAMP2, VKORC1, VPS33A, VPS35L, VPS37A, WBP1L, WDHD1, WDR5B, WDR6, WNT3, WRAP53, XKR6, XPO7, YPEL3, ZBED5, ZCCHC8, ZKSCAN8, ZNF140, ZNF141, ZNF165, ZNF267, ZNF423, ZNF514, ZNF554, ZNF555, ZNF595, ZNF668, ZNF678, ZNF721, ZNF747, ZNF77, ZNF771, ZNF843, ZRANB3, ZSCAN16, ZSCAN26, ZSWIM6
